Paper: PMC6634061
Gene lists read by software from the paper's tables and supplementary files (Rummagene). Names were converted to human gene symbols, whatever the organism studied; row order is not kept.

Column: 2686875.f2.xlsx-Sheet1-Splicingfactor
Caption: Table S1. Splicing factors and corresponding gene symbols  Click here for additional data file
Genes (48): TIAL1 CELF1 ESRP1 RBFOX2 HNRNPU SRSF2 SYNCRIP KHDRBS1 HNRNPA3 HNRNPA1 SF1 HNRNPK ZRANB2 RBM25 HNRNPM DAZAP1 HNRNPLL YBX1 HNRNPA0 CELF2 NOVA1 RBM5 SRSF3 PTBP1 HNRNPH2 MBNL1 HNRNPL QKI PTBP2 SRSF10 SRSF1 HNRNPD HNRNPH3 SRSF9 HNRNPC RBM4 TIA1 KHDRBS3 KHDRBS2 ESRP2 SF3B1 HNRNPF HNRNPDL FMR1 PCBP2 HNRNPH1 KHSRP RBMX

Column: 2686875.f2.xlsx-Sheet1-gene_symbol
Caption: Table S1. Splicing factors and corresponding gene symbols  Click here for additional data file
Genes (68): HNRNPH2 SRSF3 HNRNPL TIAL1 SRSF6 HNRNPA1 HNRNPH1 TIA1 ESRP1 RBMX HNRNPF HNRNPD SFPQ ELAVL1 SRSF2 IGFBP7 ELAVL4 KHDRBS2 RBM25 HNRNPLL TARDBP CELF1 HTRA2 DAZAP1 ZRANB2 QKI SRRM1 SRP54 PSMD4 YBX1 ELAVL2 RBFOX1 HNRNPK FMR1 HNRNPM RBFOX2 NOVA2 RBM4 KHSRP NOVA1 SRSF1 KHDRBS1 ARSF SF1 HNRNPC ELAVL3 SF3B1 PTBP1 PCBP2 PTBP2 CELF2 PCBP1 SRSF4 HNRNPDL RBM5 HNRNPA0 SLU7 MBNL1 SRSF7 KHDRBS3 SRSF5 HNRNPA3 HNRNPU ESRP2 SYNCRIP HNRNPH3 SRSF10 SRSF9

Column: 2686875.f5.xlsx-Sheet1-gene_symbol; 2686875.f6.xlsx-Sheet1-Splicing_Factor_name
Caption: Table S4. 10 prognosis-associated splicing factors in EC  Click here for additional data file
Genes (10): RBM5 HNRNPDL FMR1 SRSF4 PCBP2 HNRNPA1 PTBP2 HNRNPF YBX1 QKI

Column: 2686875.f6.xlsx-Sheet1-gene_name
Caption: Table S5. Correlation matrix between PASEs and splicing factors  Click here for additional data file
Genes (265): BAHD1 TOM1L1 RPS24 GLYR1 ATXN2L TPRKB ASTN2 GLB1 PRKCA TSPAN31 ODF2L DNAH9 TRIM37 LFNG SERGEF FBXO16 UBE2E1 WDR45 ZNF169 SNU13 LTBP3 SERBP1 HMGA1 CFAP91 RPL30 MLXIP PEX7 ABCB8 RUMY1 LETMD1 IST1 SH3BP2 STXBP4 INCENP TCTN1 SAA2 C5orf63 ZNF846 SPINT1 EPS15L1 ABHD14B ARMC7 ZNF586 CIRBP ZNF101 STRN4 SUPT20H EEF1B2 RPLP0 CBR4 CYB561 MEPCE HSF1 PHF8 NAPRT UBXN11 SNX15 MAGED2 SEZ6L2 ZDHHC11 CEP70 RHOT2 NFX1 SULT1A4 SEPTIN9 RNASEL ITGB3BP TRO SLC25A35 HNRNPC C22orf39 GREB1 SCARB1 TPM4 IGF2 APBB3 PIEZO1 CFAP92 ZFAND4 MC1R PAM FBXL19 SLC2A13 MFF AP1G2 ANKHD1 JHY CAPS2 PTK2 SLMAP DYNC1I1 HOOK2 TFAP2A SIK3 METTL26 TNFAIP2 PPHLN1 PTPA ERCC1 ERCC2 KDM6B AK7 PRDX5 ZNF283 ZNG1E CDC14A IMPA2 HDAC11 HAUS4 YDJC SMTN ANKDD1A PROM1 AXIN1 SRSF2 PLCE1 EHF AGBL5 DGUOK WFDC2 ABHD18 ENTREP3 SCRN2 CCDC66 PHF11 AFDN ATP8B3 DMTN SLC38A10 CARM1 PROM2 GRB2 ADGRG1 CCDC107 SULT1A3 ERBIN SERINC2 TADA2A PMS1 DCUN1D5 TJP3 PDCD5 ZSWIM7 FKBP11 CCDC180 IFT122 NPIPA8 CCDC90B TSPAN11 BANP RACK1 MED31 GSTO2 AUH CD33 TBC1D22A ESR1 PSEN1 C4orf33 CREB3L4 SIMC1 CPPED1 WAC BIRC5 SLC3A2 PDHA1 TRMT44 C6orf141 SON PPP1R7 BCL2L12 NPIPA5 NUP42 C8orf34 TFE3 U2AF1L4 MRPL23 TMEM205 SREBF1 TAB2 ANAPC11 CDC42SE1 SEC14L1 PPIL4 RABEP1 GSN RPL34 ZNF384 SIRT5 ALG10B NMRAL1 EIF4H CSTPP1 RNF144B PTOV1 PPP4R3B POMT1 EIPR1 RRM1 NUMB TMEM107 NT5C STK32C ACBD4 TRIT1 C12orf76 HNRNPUL1 CDHR4 IRF3 RAP1A DRC9 RWDD1 SLC25A29 TRMT9B TBC1D23 PI4KB RBM43 TM2D3 PARP6 MRPL33 PPP4R2 CTNNB1 CLXN COL18A1 ACTMAP SIX5 KDM4C C21orf58 CENPM RNPS1 GNAS FAM135A CFAP43 INIP CEP76 SCRIB ARHGEF1 ARHGEF11 PIDD1 COQ4 CPSF6 CAST ARHGAP39 STXBP6 KIN MLPH C20orf96 CSAD ADAMTS2 KATNAL2 ANKRD54 CIAO3 MYL6 CIMAP1B PPP2R1B CYTH2 TMEM234 RPS3A BMP1 MRPS12 DNAI4 SGK1 ADAM15 LRRC37B RBM14-RBM4

Column: 2686875.f3.xlsx-Sheet1-gene_symbol
Caption: Table S2. 1166 prognostic-related alternative splicing events with unique TCGA SpliceSeq AS id in EC  Click here for additional data file
Genes (801): ASL ARMC3 IP6K2 SYNE4 ZDHHC24 ANKHD1 ANKRD54 UBE2Z DOCK8 EHF RABEP2 TDRKH SMTN IPO7 TOR2A GET1 LMO4 PORCN SLMAP RBBP8 PPP4C PIGQ TRAPPC6A CDKN2A HMGA1 CSAD PPP1R7 TMEM107 CD33 FBL STK32C NT5C UBE2D2 HNRNPA1 EPB41L2 PUF60 SEPTIN6 SH3GLB2 TFCP2 RASA4 RRBP1 NFIC ABHD11 KDM2B STRADA RPS6KA1 CTNNB1 MXRA7 MAP2K6 CPNE1 ANKDD1A DISC1 EIF4H BSCL2 WTAP CEP76 SLC8B1 GKAP1 MRM2 GLOD4 FN1 ZSWIM7 AK9 COP1 RNF4 NMRK1 LRRC75B MYL5 SEC14L1 PARD3 PACRGL RANBP1 HNRNPC HMGN3 DAGLB RHOT2 SSBP3 CRELD1 RUMY1 UNC5C PDSS2 FAM193A LTBP3 LIG1 GLYR1 AZI2 FDPS BANP ZNF175 TRO ZNF568 COQ4 COX15 TBC1D22A HNRNPUL1 WDR90 PKMYT1 FGD5 SLC3A2 BLOC1S6 MAP1LC3A C16orf46 PSEN1 SPG21 MC1R MARVELD3 IFT122 PPIL4 PI4K2A TCF20 ABHD18 RBM43 STXBP6 BCS1L MORF4L2 DNAJB12 CCDC80 MED24 KIF27 ATP13A2 STK40 TRIM37 POP5 TSC22D3 CUX1 C8orf34 PPAN ZNF549 FIP1L1 LSR RASSF7 TUBGCP2 NPIPA8 WAC SLCO3A1 TMEM138 DENND1B AGBL5 ATF5 ADGRG1 CEP63 C6orf141 ASTN2 PTOV1 MFAP3L MRPL33 BLCAP MAX RAB6A SIK3 C12orf76 VEGFA RPL32 CSTPP1 ZNF525 AXIN1 PPP4R3B UEVLD ZNF773 CHMP2A CHEK1 LRRC23 ANAPC11 DYRK1B TMEM205 C1orf122 CDK2 RBM6 SIX5 TRIM73 MVD SNU13 SENP5 MED31 SERGEF MARK2 JHY RAP1A PPP2R5C CCDC24 STRN4 YDJC VDAC1 PRAME STOX1 TMEM33 DNM1L FBXO16 FGFR2 SYVN1 ARK2C PARP6 IRF7 FAM47E DMTN ERCC2 DNASE1 TMEM176B CAST JAG2 SVEP1 RASSF8 POLR2F SERINC2 GUSB C5orf63 TMEM43 MCF2L C22orf39 CD74 MKNK1 HSH2D ITIH5 TPGS2 DYNC2LI1 ZNF266 ARHGAP39 NDUFA3 MBD1 RITA1 MRNIP GNE CAPS2 ZNF430 HOOK2 SLC75A1 GPBP1L1 NUP42 TMPRSS13 MCFD2 TASOR NKAPD1 RRM1 U2AF1 SIRT2 PIGP SLF2 HDAC9 TRIM11 CALCOCO2 DBNDD2 ST7 GSTO2 MAP4K1 KRTCAP3 RIBC1 MYL6 CYTH2 OGFOD2 RAB17 RBBP5 ZBTB17 KDM4C PTGR1 BMP1 SARDH SLC25A29 MLXIP CRYZL1 CCDC51 ZFTRAF1 RPLP0 TMEM230 LRRC37B PGAP2 WRAP73 MLPH TBC1D10A GSN ARHGEF11 FGD6 CENATAC TFAP2A GK LRRC37A3 TPRKB PTPRC CCDC90B EEIG2 SIAH1 ZNF66 NUMB COX20 PPIE PPHLN1 SPATA6L ARFRP1 SULT1A3 STAG2 CREBRF SEC31A TMEM25 RASA4B DIABLO PYCR1 TCAF2 CIBAR1 KIN RAB43 SCIMP NLRP1 DYNC1I1 TMEM91 PFDN5 ANKRD16 TAB2 BRD8 ISY1 MEPCE FAM227A U2AF1L4 RABEP1 LRTOMT DVL1 SAA2 TIRAP SUPT20H SCRN2 SIMC1 PDCD5 CBR4 CMC2 REX1BD APLP2 TPD52 MFF RBM39 NMRAL1 AK3 LETMD1 SEPTIN9 PTPRS USP5 NPRL2 YLPM1 ACBD4 CDKL3 ZNG1E COX10 IL18R1 CIRBP C4orf33 ZNF283 TNFRSF10C GMPR2 ARL6IP4 OAS3 NPIPA5 ALG2 DTNB SYNE1 WWOX CISD2 DRC2 NET1 ITGB3BP KXD1 GGCX ACSF3 PIH1D2 MED17 MCF2L2 SLC35D1 FAM219B MRPL52 MSL1 RBM19 NAP1L1 AASDH GRB2 ZNF169 PROM1 RPL30 STRA6 PIDD1 BCAP29 MRPL55 ZC3H11A LUC7L RANBP3 CCDC40 SLC38A10 PRKCA SULT1A1 ZNF606 STARD4 PHF21A RTKN2 NEK2 ACTMAP PCBP2 RNPS1 RACK1 KIF20B PI4KB CWC25 EPS15L1 CCDC157 GABARAP MAST4 NHSL3 TEPSIN PSIP1 THOC3 TCEA2 CHD2 RBM10 NABP2 DNAJB1 PROM2 TRAPPC1 S100A16 METTL26 INIP AP1G2 GPR137B RNF220 TTC21B NDUFAF1 DDB1 BUB3 PRDX5 EVL EIF3G TSPAN11 FKBP3 WIZ AUH ICAM2 STAMBPL1 TRIT1 RPS24 GNAS RBM14-RBM4 CREB3L4 TIA1 GDAP2 CLXN EIPR1 YIF1A PPP4R2 RWDD1 NUP93 ZNF664 ASB7 EEF1B2 FLNB MICAL3 ECHDC2 NFATC1 VSTM4 TTC14 TBC1D23 KDM6B SRSF2 SCRIB MLST8 USP21 USP45 AKAP17A C21orf58 PATZ1 HNRNPF THAP6 RARRES2 SULT1A4 PMS1 SEZ6L2 SSR4 DCUN1D5 ADAMTS2 COPS8 DNAH14 GLB1 ZNF101 CENPU CENPM ZNF616 CDK16 DRC9 ERCC1 SSBP4 HSF1 PEX7 SNRNP40 PCNX4 PDLIM7 CCDC107 MTIF2 DDX59 PHF11 ZNF706 MECOM PTPA TADA2A SLC25A35 TOM1L1 CACNB3 BCL2L12 DGUOK D2HGDH NADK FYN SDC3 PABIR2 RACGAP1 FAM135A PIEZO1 DMKN PCYT1A TBL2 REPIN1 ZFC3H1 ARMC7 PANK2 ELF5 ICAM3 SLC2A13 ERBIN MRPS12 CEP70 TPX2 RNF213 POMT1 DNAAF4 IL1RAP OGG1 GRK4 ENTREP3 FBXL19 CLCN6 ODF2L NEK11 UBXN11 PHF8 PHACTR1 PCSK7 HCST ZMIZ2 PARPBP CIMAP1B CSNK1E RPS3A TMEM250 ATXN2L SAR1B PIGO INCENP ANTKMT CARM1 MAGIX STXBP4 NAPEPLD NFX1 MAP2K5 TANK TRA2B KIAA1217 TACC2 TJP3 CFAP91 ARHGEF1 HSPD1 CYB561D2 SERPING1 DIS3L2 S100PBP IFI44 IL32 ANGPTL4 GRIPAP1 QTGAL RSAD1 PDCD2 MRPL23 FBXL8 MRPL2 AURKAIP1 FMO5 SLC11A2 MYO5C EXD3 HAUS4 ZNF544 CTBP2 ZNF493 ESR1 ENDOV CFAP92 ZFAND4 KRABD4 SLC13A3 NICOL1 UBE2D4 NAPRT ZDHHC11 SHISA9 ADAM15 APOBEC3G UPF1 COL18A1 LCLAT1 KATNAL2 APOBEC3B ZNF586 UBE2E1 CDC14A INPP4B ARAP3 IRF3 APOD NDE1 SAP30BP SCARB1 APIP BAHD1 SYPL1 JAM2 GLI4 SPINT1 RBM23 SGK1 KIF9 TCTN1 VCF2 IRAK3 SLC2A8 NR1H3 MBTD1 USP33 ZNF875 PHTF2 RPAIN ZNF384 IFT25 WFDC2 PAM ZNF630 CHCHD6 TNFAIP2 GULP1 USP15 PTK2 ESRP1 NEK4 PDHA1 NPIPB4 MLH3 CDHR4 ATP9B CCDC32 TPD52L1 TMEM126B WDR45 FKBP11 ATP5IF1 ALPL EPN1 SH3BP2 FBXO4 HOXA10 PQBP1 MED11 ST7L RNASEL TRMT44 ZNF410 TRIM36 COQ10B CFAP157 MAN2C1 DNAH9 NSUN5 CFAP43 RPL19 ATP5F1D ARMCX4 PALM BIRC5 SMPD4 MAP6 PMEPA1 DCN SLC35A5 IFTAP TFE3 TPM4 ZKSCAN7 ZCCHC17 ABCB8 PGBD2 C20orf96 TSPAN31 SLC66A2 PLEKHG2 HPS1 G6PD METTL23 SNX15 SREBF1 YY1AP1 MCCC1 ERICH1 SLC37A3 ARMC10 SERBP1 GSK3B CYB561 SUMO1 TMEM134 PRDM2 EFCAB10 CPSF6 AHI1 MKS1 PPP2R1B TM2D3 FANK1 ALG10B SAXO4 CPPED1 MCRIP2 IGF2 TFDP1 SDSL IFNLR1 CCNB1IP1 APBB3 RNF7 LARP6 SIRT5 RNH1 ZNF846 LRRFIP2 PAK6 CCDC180 ABHD14B DIDO1 PLEKHA5 TTC39C RABL2B TMC7 TRPC4AP COPE ATP8B3 IMPA2 SON PCDH11X DNMT1 IST1 NXNL2 MAGED2 UBALD1 GREB1 FUS RNF144B BCKDHA TRMT9B DNAI4 CCDC66 HDAC11 CDC42SE1 PLCE1 RPL34 CORO7 COX6C SUOX TFG PSMG3 CD46 SLC1A5 CNOT2 MFSD11 LFNG CYB561A3 RPL29 PCM1 SF3B1 SENP6 ATRAID RAD51C AMDHD2 MRPL28 CIAO3 TMEM234 ZNF250 MIER1 CSDE1 TPM2 KCTD7 TSNARE1 AFDN ALDH3A2 AHCYL1 REC8 PTPN6 ZNF880 PRKAB1 GCA AK7 RIOK2
